Gene lists read by software from the paper's tables and supplementary files (Rummagene). Names were converted to human gene symbols, whatever the organism studied; row order is not kept.

Genes (6): PRB3 CLIC1 BAG6 MSH5 C6orf47 GPANK1
Column: 41467_2025_57278_MOESM4_ESM.xlsx-Fig_3f-Unnamed_1

Genes (12): HES1 MAPT GFI1 CDKN1C APOE LGI4 MAP2 DPYSL3 NCAM1 EDNRB FAT3 ZHX2
Column: 41467_2025_57278_MOESM4_ESM.xlsx-Fig_4e-Unnamed_1; 41467_2025_57278_MOESM4_ESM.xlsx-Fig_4e-Unnamed_2

Paper: PMC11868408
